Paper: PMC6000968 (part 2 of 2)
Gene lists read by software from the paper's tables and supplementary files (Rummagene). Names were converted to human gene symbols, whatever the organism studied; row order is not kept.

Column: 12864_2018_4804_MOESM13_ESM.xlsx-PDnetwork_proteins_in_processes-transcription
Genes (1709): A2M, AARS1, AARSD1, AATF, ABCF1, ABL1, ACE2, ACIN1, ACTB, ACTC1, ACTG2, ACTL6A, ACTN1, ACTN4, ACVR1B, ADAR, ADARB1, ADAT2, ADNP, ADRB2, ADRM1, AEBP2, AFAP1L2, AFF1, AFF4, AFG3L2, AGER, AGFG1, AGO1, AGO2, AGO3, AGO4, AHCTF1, AHNAK, AHR, AICDA, AIM2, AIMP1, AIMP2, AIP, AIRE, AJUBA, AKAP8, AKT1, AKT2, ALK, ANP32A, APBA1, APBA2, APBA3, APBB1, APBB2, APBB3, APEX1, APOB, APOE, APP, AR, ARF4, ARGLU1, ARHGAP35, ARHGEF11, ARHGEF2, ARHGEF5, ARID3A, ARID4A, ARID4B, ARID5B, ARL6IP4, ARNT2, ARRB1, ARRB2, ASF1A, ASF1B, ASH2L, ASPH, ASXL1, ASXL2, ATF1, ATF2, ATF3, ATF6, ATG14, ATG4C, ATM, ATN1, ATRAID, ATRX, ATXN1, ATXN2, ATXN3, ATXN7, AURKB, AVP, AVPR2, AXIN1, AXIN2, BAD, BAK1, BANP, BBS2, BBS4, BBS7, BBX, BCAS3, BCL10, BCL11A, BCL11B, BCL2, BCL3, BCL6, BCLAF1, BEND3, BHLHE41, BICD1, BIRC2, BIRC3, BIRC5, BIRC7, BLM, BMI1, BNC1, BPTF, BRAF, BRCA1, BRCA2, BRD3, BRF2, BRMS1, BRMS1L, BRWD1, BTF3, BTG2, BTK, BTRC, BUD31, BYSL, C1D, C1QBP, CALR, CAMK1, CAMK1D, CAMK2A, CAMK2D, CAMKK2, CAND1, CAND2, CAPN2, CARD11, CARF, CARHSP1, CARM1, CASK, CASP2, CASP7, CASP8, CASZ1, CAT, CAV1, CBFA2T3, CBL, CBX1, CBX3, CBX4, CBX5, CBX7, CBX8, CBY1, CCAR2, CCDC59, CCN2, CCNA1, CCNA2, CCNB1, CCNC, CCND1, CCNE1, CCNH, CCNL1, CD2BP2, CD36, CD3D, CD40, CD40LG, CDC123, CDC37, CDC42, CDC5L, CDCA7L, CDH1, CDK1, CDK11A, CDK13, CDK2, CDK4, CDK5, CDK5R1, CDK5RAP3, CDK6, CDK7, CDK9, CDKN1A, CDKN1B, CDKN1C, CDKN2A, CDON, CDT1, CDYL, CEBPA, CEBPB, CEBPD, CEBPZ, CELF2, CENPF, CFLAR, CHD1, CHD3, CHD4, CHD5, CHEK1, CHEK2, CHUK, CIAO1, CIB1, CIITA, CITED1, CLEC3B, CLK1, CLK2, CLK3, CLNS1A, CLOCK, CLU, CNBP, CNN2, CNOT1, CNOT7, CNTN2, COL1A1, COMMD1, COPRS, COPS2, COPS5, CPNE1, CPSF1, CPSF3, CPSF6, CPSF7, CREB1, CREBBP, CREM, CRK, CRNKL1, CRTC2, CRTC3, CRYAB, CSNK1D, CSNK1E, CSNK2A1, CSNK2A2, CSRNP1, CSRNP2, CTBP1, CTBP2, CTNNB1, CTNNBIP1, CTNND1, CUL2, CUL3, CWC15, CYFIP2, CYLD, DAB2, DAB2IP, DAP3, DAPK1, DAPK3, DARS1, DAXX, DCAF1, DCAF13, DCAF6, DDIT3, DDN, DDR2, DDX1, DDX17, DDX19A, DDX19B, DDX20, DDX21, DDX27, DDX39A, DDX39B, DDX3X, DDX41, DDX47, DDX5, DDX54, DDX56, DDX6, DEAF1, DEDD, DEDD2, DEK, DENND4A, DHPS, DHX15, DHX30, DHX36, DHX9, DICER1, DIMT1, DIO2, DIS3, DKC1, DKK1, DLG1, DMAP1, DMD, DNAJA3, DNAJB6, DNAJC8, DNM2, DNMT1, DNMT3A, DNMT3B, DNMT3L, DNTTIP1, DPY30, DRD2, DTNBP1, DUS3L, DUSP22, DVL1, DVL2, DVL3, DYNLL1, DYRK1A, DYRK1B, E2F1, E2F4, E2F8, E4F1, EDA2R, EED, EEF1A1, EEF1A2, EEF1B2, EEF1D, EEF1G, EEF2, EFCAB6, EFTUD2, EGFR, EGLN1, EGLN2, EGLN3, EGR1, EHMT1, EHMT2, EIF1, EIF1AX, EIF1B, EIF2AK1, EIF2AK2, EIF2AK4, EIF2B5, EIF2S1, EIF2S2, EIF2S3, EIF3A, EIF3B, EIF3E, EIF3F, EIF3G, EIF3H, EIF3J, EIF3K, EIF3M, EIF4A1, EIF4A2, EIF4A3, EIF4B, EIF4E, EIF4E2, EIF4EBP1, EIF4G1, EIF4G2, EIF4G3, EIF4H, EIF5, EIF5A, EIF5B, EIF6, ELAVL1, ELK1, ELK3, ELOB, ELOC, ELP1, EMG1, EMSY, ENG, ENO1, ENY2, EP300, EPB41L5, EPRS1, ERBB2, ERBB3, ERBB4, ERC1, ERCC3, ERG, ERLIN2, ERN1, ERO1A, ERP29, ESR1, ESR2, ETS1, ETV1, ETV3, ETV6, EWSR1, EYA1, EZH1, EZH2, EZR, F2R, FABP4, FADD, FANCA, FANCD2, FARSA, FARSB, FAS, FASLG, FBL, FBXL15, FBXO4, FBXO5, FBXW11, FBXW7, FER, FGF1, FGF2, FGFR1, FGFR2, FHL2, FHOD1, FIP1L1, FKBP1A, FKBP6, FKBP8, FLI1, FLNA, FLOT2, FN1, FOS, FOXA1, FOXH1, FOXO1, FOXO3, FOXO4, FOXP3, FRK, FRYL, FUBP1, FUBP3, FUS, FXR1, FYN, FZD8, GABPA, GABPB1, GADD45GIP1, GAPDH, GAR1, GATA1, GATA3, GATAD1, GATAD2A, GATAD2B, GCM1, GCN1, GEMIN2, GEMIN4, GEMIN5, GFI1, GIGYF2, GJA1, GLG1, GLMN, GNL3, GPKOW, GPX1, GRB7, GREM1, GRIP1, GSK3B, GSN, GSPT1, GTF2E2, GTF2F1, GTF2I, GTF3C1, GTF3C3, GTF3C4, GTPBP1, GTPBP4, GZF1, GZMB, H1-2, H1-5, H2AC1, H2AC11, H2AC21, H2AC4, H2AP, H2AX, H2AZ2, H2BC1, H3-3A, H3C1, H4C1, HABP4, HACE1, HAP1, HAT1, HBS1L, HBZ, HCFC1, HCK, HDAC1, HDAC10, HDAC11, HDAC2, HDAC3, HDAC4, HDAC5, HDAC6, HDAC7, HDAC8, HDAC9, HDGF, HDGFL2, HEATR1, HELLS, HEY2, HEYL, HGS, HIC1, HIF1A, HIF1AN, HIP1, HIPK1, HIPK2, HIVEP3, HLTF, HMG20A, HMG20B, HMGA1, HMGB1, HMGB2, HNF1A, HNRNPA0, HNRNPA1, HNRNPA2B1, HNRNPA3, HNRNPAB, HNRNPC, HNRNPD, HNRNPDL, HNRNPF, HNRNPH1, HNRNPH2, HNRNPH3, HNRNPK, HNRNPL, HNRNPM, HNRNPR, HNRNPU, HOPX, HOXB7, HP1BP3, HR, HSD17B10, HSF1, HSF4, HSPA5, HSPA8, HSPB1, HSPD1, HSPH1, HTATSF1, HTRA2, IARS2, ID1, IFI16, IFITM3, IFNAR1, IFNAR2, IFT57, IGBP1, IGF2BP1, IGF2BP3, IKBKB, IKBKG, IKZF1, IKZF2, IL1B, IL2, IL7R, ILF2, ILF3, ILK, IMP3, IMP4, ING1, ING2, INPP5K, INPPL1, INSIG1, INSR, INTS3, IPO8, IRAK1, IRAK2, IRAK3, IRF1, IRF2, IRF2BP2, IRF3, IRF4, IRF7, IRF8, ISG20L2, ISL1, ITCH, ITGB2, ITGB3BP, JADE1, JAK2, JARID2, JAZF1, JDP2, JMJD1C, JUN, JUND, JUP, KANK2, KARS1, KAT2A, KAT2B, KAT5, KAT7, KAT8, KCNQ1, KDM1A, KDM2A, KDM2B, KDM4A, KDM5A, KDM5B, KEAP1, KHDRBS1, KHDRBS3, KIT, KLF1, KLF10, KLF11, KLF12, KLF4, KLF5, KMT2B, KMT5B, KPNA6, KRAS, LARP1, LARP4B, LARP6, LARP7, LAT, LBH, LEO1, LGALS3, LGALS9, LGMN, LIN54, LIN9, LITAF, LMCD1, LMNA, LMX1A, LPXN, LRP6, LRPPRC, LRRK2, LSM2, LSM3, LSM6, LUC7L2, LUC7L3, MACROH2A1, MAD2L2, MAGED1, MAGOH, MAGOHB, MALT1, MAP2K1, MAP2K2, MAP2K3, MAP2K5, MAP2K6, MAP3K10, MAP3K13, MAP3K2, MAP3K4, MAP3K7, MAP3K9, MAPK1, MAPK10, MAPK13, MAPK14, MAPK3, MAPK7, MAPK8, MAPK8IP1, MAPK8IP3, MAPK9, MAPKAPK2, MAPRE3, MATR3, MAVS, MAX, MBD1, MBD2, MBD3, MBD3L1, MBD3L2, MCPH1, MCRS1, MDFI, MDM2, MDM4, MECP2, MED21, MED24, MED28, MED31, MED6, MED8, MEF2D, MEN1, MID2, MIDEAS, MIER1, MIER2, MIER3, MIPEP, MKKS, MKNK2, MLF1, MLX, MLXIP, MME, MNAT1, MORF4L1, MORF4L2, MOV10, MPHOSPH6, MRGBP, MRM3, MRPL1, MRPL10, MRPL11, MRPL13, MRPL19, MRPL28, MRPL34, MRPL35, MRPL38, MRPL39, MRPL40, MRPL43, MRPL44, MRPL49, MRPL53, MRPL58, MRPS18A, MRPS23, MRPS24, MRPS28, MRPS34, MRTO4, MSL3, MSN, MSX2, MTA1, MTA2, MTA3, MTG1, MTIF2, MTOR, MTREX, MUC1, MUSK, MXD1, MXI1, MYB, MYBBP1A, MYBL1, MYC, MYCBP2, MYCN, MYD88, MYH9, MYLK2, MYO1C, MYOCD, MYOD1, MYT1, NAA15, NARS1, NAT10, NCBP1, NCK1, NCOA1, NCOA2, NCOA3, NCOA4, NCOA6, NCOR1, NCOR2, NCSTN, NDFIP1, NDFIP2, NDN, NEDD4, NEDD4L, NEDD8, NELFA, NELFB, NF1, NFATC1, NFATC2, NFATC4, NFE2, NFE2L1, NFE2L2, NFKB1, NFKB2, NFKBIA, NFKBIB, NFYA, NGFR, NHP2, NIBAN1, NIF3L1, NIPBL, NKD2, NLK, NLRC4, NLRP12, NLRP3, NME2, NOB1, NOC2L, NOD1, NOD2, NOL3, NOLC1, NONO, NOP10, NOP2, NOP56, NOP58, NOS1, NOS2, NOSTRIN, NOTCH1, NOTCH2, NPM1, NPM3, NR0B1, NR0B2, NR1D1, NR1D2, NR1I2, NR1I3, NR2C1, NR2C2, NR2E3, NR2F2, NR3C1, NR4A1, NRBF2, NRF1, NRIP1, NSD1, NSD2, NSD3, NSRP1, NSUN2, NSUN4, NTRK1, NTRK2, NUCLEOLIN, NUP107, NUP133, NUP155, NUP160, NUP205, NUP210, NUP43, NUP50, NUP58, NUP62, NUP93, NUP98, NXF1, ODAM, OSGEP, OTUD7B, OTULIN, OTX2, OVOL1, PA2G4, PABPC1, PABPC4, PADI4, PAF1, PAK6, PARK7, PARP1, PARP10, PAWR, PAX2, PAX5, PAX6, PAXIP1, PBRM1, PCBD1, PCBD2, PCBP1, PCBP2, PCGF1, PCGF5, PCID2, PCK1, PCNA, PCSK9, PDCD10, PDCD11, PDCD5, PDGFB, PDPK1, PEG3, PELI1, PELP1, PER2, PES1, PFDN5, PGR, PHB1, PHB2, PHF1, PHF12, PHF19, PHF21A, PHF6, PHGDH, PIAS1, PIAS2, PIAS3, PIAS4, PICALM, PIDD1, PIK3C3, PIK3CB, PIK3R1, PIK3R2, PIM1, PIM2, PIN1, PINK1, PIWIL2, PKD1, PKIG, PKN1, PKN2, PLAGL1, PLK1, PLSCR1, PML, PMPCA, PNN, PNO1, PNPT1, POFUT1, POGK, POLR1A, POLR1B, POLR1C, POLR1F, POLR2A, POLR2C, POLR2E, POLR2K, POP7, POU2AF1, POU2F1, POU5F1, PPA1, PPARA, PPARD, PPARG, PPHLN1, PPID, PPIG, PPM1A, PPP1CA, PPP1CB, PPP1CC, PPP1R10, PPP1R12A, PPP1R13L, PPP1R15A, PPP1R15B, PPP1R8, PPP2CA, PPP2CB, PPP2R1A, PPP3CA, PPP3R1, PPP5C, PRDM1, PRDX3, PRDX4, PRDX5, PRICKLE1, PRKAA1, PRKAA2, PRKAB1, PRKACA, PRKACB, PRKAG1, PRKAR1A, PRKCA, PRKCB, PRKCD, PRKCI, PRKCQ, PRKCZ, PRKD1, PRKDC, PRKN, PRMT1, PRMT2, PRMT3, PRMT5, PRMT6, PRNP, PRP4K, PRPF19, PRPF3, PRPF38B, PRPF4, PRPF40A, PRPF40B, PRPF8, PRR16, PSEN1, PSEN2, PSMA1, PSMA2, PSMA3, PSMA4, PSMA5, PSMA7, PSMB1, PSMB10, PSMB2, PSMB3, PSMB4, PSMB5, PSMB7, PSMB8, PSMB9, PSMC1, PSMC2, PSMC3, PSMC4, PSMC5, PSMC6, PSMD1, PSMD10, PSMD11, PSMD12, PSMD13, PSMD14, PSMD2, PSMD3, PSMD4, PSMD5, PSMD6, PSMD7, PSMD8, PSMD9, PSME1, PSME3, PSME4, PSMF1, PSRC1, PTAFR, PTBP1, PTEN, PTGES2, PTK2B, PTOV1, PTPN14, PTPN22, PTTG2, PUF60, PUM1, PWP2, PYCARD, PYM1, QKI, QRICH1, RACK1, RAE1, RAF1, RAI1, RALY, RAN, RANBP2, RARA, RB1, RBBP4, RBBP7, RBBP8, RBCK1, RBFOX1, RBL1, RBL2, RBM10, RBM14, RBM25, RBM39, RBM4, RBM42, RBM8A, RBMX, RBPJ, RBPMS, RBX1, RCAN1, RCOR2, RCOR3, REL, RELA, RELB, RERE, REST, RET, RFX1, RFX5, RGCC, RGS14, RGS2, RHOXF2, RICTOR, RIMS1, RING1, RIOK1, RIPK1, RIPK2, RIPK3, RIPK4, RLIM, RNF10, RNF111, RNF14, RNF168, RNF2, RNF20, RNF25, RNF31, RNF38, RNF4, RNF41, RNF6, RNF8, RNPC3, RNPS1, ROR2, RORA, ROS1, RP9, RPF2, RPL10A, RPL11, RPL12, RPL13, RPL13A, RPL14, RPL15, RPL18, RPL19, RPL21, RPL22, RPL23, RPL23A, RPL24, RPL26, RPL27A, RPL28, RPL29, RPL3, RPL30, RPL31, RPL34, RPL35A, RPL36, RPL36A, RPL4, RPL41, RPL5, RPL6, RPL7A, RPL7L1, RPL8, RPLP0, RPLP1, RPLP2, RPS10, RPS11, RPS12, RPS14, RPS15, RPS15A, RPS16, RPS19, RPS2, RPS20, RPS23, RPS24, RPS26, RPS27, RPS27A, RPS3, RPS3A, RPS4X, RPS6, RPS6KA1, RPS6KA2, RPS6KA3, RPS6KA4, RPS6KA5, RPS6KB1, RPS6KB2, RPS7, RPS8, RPS9, RPSA, RPTOR, RPUSD2, RREB1, RRP15, RRP1B, RSL1D1, RTCA, RTCB, RTF1, RUNX1, RUNX1T1, RUNX2, RUVBL1, RUVBL2, RXRA, RYBP, RYR2, S100A8, S100A9, SACK1G, SAFB, SAFB2, SAMD4A, SAMD4B, SAP130, SAP18, SAP30, SAP30L, SART1, SATB1, SAV1, SCGB1A1, SCYL1, SECISBP2, SEH1L, SENP2, SENP3, SERBP1, SERP1, SET, SETD2, SETDB1, SF1, SF3A1, SF3A3, SF3B1, SF3B2, SF3B3, SF3B4, SF3B6, SFPQ, SGK1, SGK3, SIAH2, SIGIRR, SIN3A, SIN3B, SIRT1, SIRT2, SIRT4, SIRT5, SIRT6, SIRT7, SKAP1, SKI, SKIL, SLC25A1, SLC25A10, SLC25A11, SLC25A13, SLC25A31, SLC25A4, SLC25A5, SLC40A1, SLC6A4, SLC9A1, SLIRP, SMAD1, SMAD2, SMAD3, SMAD4, SMAD6, SMAD7, SMARCA1, SMARCA2, SMARCA4, SMARCA5, SMARCB1, SMARCC1, SMARCC2, SMARCE1, SMCHD1, SMG5, SMO, SMURF1, SMURF2, SMYD2, SMYD3, SNAI1, SNAI2, SNAPIN, SNCA, SND1, SNRNP200, SNRNP70, SNRPA, SNRPB, SNRPD1, SNRPD2, SNRPD3, SNRPE, SNRPF, SNU13, SNUPN, SNW1, SOD2, SON, SORBS3, SOX2, SOX5, SP1, SP100, SP140, SP2, SP3, SP7, SPART, SPCS2, SPEN, SPHK1, SPI1, SPIN1, SPRY2, SPZ1, SQSTM1, SRA1, SRC, SREBF2, SREK1, SRF, SRPK1, SRPK2, SRRM1, SRRM2, SRRT, SRSF1, SRSF10, SRSF2, SRSF3, SRSF6, SRSF7, SRSF9, SSB, SSRP1, STAB2, STAP1, STAR, STAT1, STAT2, STAT3, STAT4, STAT5A, STAT6, STK3, STK36, STK40, STOML2, STRAP, STRN3, STUB1, SUB1, SUDS3, SUMO1, SUMO2, SUPT16H, SUPT20H, SUPT5H, SUZ12, SYK, SYNCRIP, TAB1, TAB2, TAB3, TACO1, TAF1, TAF15, TAF1B, TAF1D, TAF4, TAF6, TAF7, TAF8, TAF9, TAF9B, TAL1, TARBP2, TARDBP, TARS1, TARS2, TASP1, TAX1BP1, TBK1, TBL1XR1, TBL3, TBPL1, TBR1, TCEA1, TCEA2, TCEAL2, TCEANC, TCERG1, TCF19, TCF3, TCF4, TCF7L2, TCP10L, TDP2, TEAD3, TERF2, TERT, TFAM, TFDP1, TFE3, TFPT, TGFB1, TGFB1I1, TGFB2, TGFBR1, TGFBR2, TGIF1, TGS1, THAP7, THOC2, THOC5, THRAP3, TICAM1, TIRAP, TLE1, TLE3, TLE5, TLR3, TMF1, TNF, TNFAIP3, TNFRSF11A, TNFRSF1A, TNFRSF1B, TNFRSF4, TNIP1, TNIP2, TNKS, TNPO1, TNRC18, TNRC6A, TNRC6B, TNRC6C, TOB1, TOP1, TOP2A, TOPORS, TOX2, TP53, TP53BP1, TP63, TP73, TPR, TRA2A, TRA2B, TRADD, TRAF1, TRAF2, TRAF3, TRAF5, TRAF6, TRAK1, TRAP1, TRERF1, TRIB3, TRIM11, TRIM13, TRIM14, TRIM21, TRIM24, TRIM25, TRIM27, TRIM28, TRIM29, TRIM31, TRIM32, TRIM38, TRIM40, TRIM5, TRIM52, TRIM8, TRIP13, TRMT2A, TRMT61A, TRMT61B, TRPT1, TRPV1, TRPV4, TRRAP, TRUB1, TSC1, TSC22D4, TSG101, TSPAN14, TSPYL2, TWIST1, TWNK, TXLNG, TXN, TXNIP, TXNL4B, U2AF1, UBA3, UBA5, UBE2D1, UBE2D2, UBE2D3, UBE2I, UBE2L3, UBE2N, UBE2V1, UBE3A, UBTF, UBXN2A, UCHL5, UCP3, UHRF1, UHRF2, UIMC1, UPF1, UPF3A, UQCC2, UQCRC1, USF1, USP13, USP15, USP17L2, USP2, USP21, USP22, USP39, USP4, USP47, USP49, USP7, USP9X, UTP18, UTP20, UTP4, UXT, VARS1, VAV1, VEGFA, VHL, VIM, VIPAS39, WAC, WASL, WBP11, WBP2, WDR3, WDR77, WNT3A, WT1, WWC1, WWOX, WWP1, WWP2, WWTR1, XIAP, XPO1, XRCC5, XRCC6, YAP1, YBX1, YBX3, YES1, YLPM1, YTHDC1, YTHDC2, YTHDF2, YWHAB, YWHAH, YWHAQ, YWHAZ, YY1, ZBED4, ZBTB16, ZBTB17, ZBTB2, ZBTB21, ZBTB25, ZBTB35, ZBTB37, ZBTB7A, ZBTB7B, ZC3H12A, ZCCHC8, ZFAT, ZFP36, ZFP36L2, ZFPM1, ZFYVE16, ZGPAT, ZHX2, ZMAT2, ZMIZ1, ZMIZ2, ZMYM2, ZMYM3, ZMYM5, ZMYND11, ZMYND8, ZNF165, ZNF197, ZNF2, ZNF217, ZNF22, ZNF326, ZNF410, ZNF451, ZNF512B, ZNF516, ZNF521, ZNF574, ZNF592, ZNF638, ZNF655, ZNF675, ZNF684, ZNF687, ZNF703, ZNF706, ZNF740, ZNF746, ZNF827, ZRANB2, ZSCAN1

Column: 12864_2018_4804_MOESM13_ESM.xlsx-PDnetwork_proteins_in_processes-transport
Genes (1075): ABCA1, ABL1, ABL2, ACACA, ACAP1, ACHE, ACTL6A, ACTN1, ACTN4, ACVR1B, ADAM15, ADAM17, ADAM9, ADARB1, ADRB2, AFG3L2, AGFG1, AHCTF1, AIM2, AIP, AJUBA, AKAP13, AKAP5, AKAP8, AKT1, AKT2, ALB, AMOT, ANK1, ANKRD28, ANKRD50, ANP32A, ANP32B, ANXA1, ANXA2, AP1B1, AP1G1, AP1G2, AP2A1, AP2A2, AP2B1, AP2M1, AP3B1, AP3B2, AP3D1, APBA1, APBA2, APBA3, APBB1, APC, APEX1, APOA1, APOE, APP, APPBP2, ARAP1, ARAP3, ARF4, ARF6, ARFGAP1, ARFGAP3, ARFGEF1, ARHGAP21, ARHGAP33, ARHGDIA, ARHGEF2, ARHGEF5, ARHGEF7, ARIH2, ARL2, ARL4D, ARL6, ARRB1, ARRB2, ASPSCR1, ATCAY, ATF2, ATG10, ATG13, ATG14, ATG16L1, ATG3, ATG4C, ATG7, ATG9A, ATP13A2, ATP5F1A, ATP5F1B, ATP5F1C, ATP5MC2, ATP5PD, ATP6V1B2, ATP6V1G1, ATXN1, ATXN2, AUP1, AXIN1, AXIN2, BAD, BAG4, BAK1, BAP1, BAX, BBS1, BBS2, BBS4, BBS5, BBS7, BBS9, BCAP31, BCAR1, BCAS3, BCL2, BCL2L1, BCL2L11, BCL3, BCL6, BCR, BECN1, BICD1, BICDL1, BID, BIRC5, BLOC1S1, BLOC1S2, BLOC1S3, BLOC1S5, BLOC1S6, BNIP3, BNIP3L, BRAF, BTF3, BTK, C1QBP, C2CD5, CACNA1C, CALR, CAMK1, CAMK1D, CAMK2A, CAMK2D, CAMK2G, CANX, CARD8, CASP8, CAV1, CBLB, CBLL1, CCHCR1, CCL26, CCS, CCT2, CCT3, CCT4, CCT5, CCT6A, CCT7, CCT8, CD2, CD27, CD36, CD40, CD40LG, CD74, CDC37, CDC42, CDH1, CDK1, CDK16, CDK5, CDK5R1, CDK6, CDKN1A, CDKN1B, CENPF, CEP131, CEP57, CERS2, CERT1, CFAP20, CFTR, CHM, CHML, CIB1, CILK1, CITED1, CKAP5, CLASP1, CLASP2, CLIP3, CLOCK, CLTA, CLTB, CLTC, CLU, CNN2, CNP, CNST, COG4, COL1A1, COL7A1, COMMD1, COPB1, COPE, CORO1A, CORO1B, CORO1C, CORO7, CPLX2, CPSF1, CPSF3, CRYAA, CRYAB, CSE1L, CSK, CSNK1D, CSNK2A2, CSNK2B, CTNNA1, CTNNB1, CTTN, CUL3, CXCL12, CXCL8, CXCR2, CXCR4, CYGB, CYLD, DAB2, DAB2IP, DAG1, DAPK3, DCTN1, DCTN6, DDR2, DDX19A, DDX19B, DDX20, DDX39A, DDX39B, DENND1A, DERL1, DERL2, DIAPH1, DKC1, DMAP1, DMTN, DNAH11, DNAJA1, DNAJC19, DNM1L, DNM2, DOCK4, DOCK7, DRD2, DSP, DTNBP1, DUSP16, DYNC1H1, DYNLL1, DYRK2, E2F1, ECT2, EDEM1, EEA1, EGFR, EHD1, EIF4A3, EIF4E, EIF5A, EIF6, ELP1, EMD, ENG, ENPP2, ENSA, ENY2, EPB41L5, EPHA2, EPS15, ERBB2, ERBB3, ERBB4, ERC1, ERP29, ETS1, EVL, EXOC2, EXOC4, EXOC7, EXOC8, EZR, F2R, FADD, FAF1, FAF2, FBLN1, FBXO22, FBXO7, FBXW11, FBXW7, FER, FERMT3, FES, FEZ1, FGF1, FGF2, FGFR1, FGR, FIP1L1, FIS1, FLNA, FLOT1, FLT1, FLT4, FN1, FOXO4, FOXP3, FYB1, FYCO1, G3BP2, GAB1, GAB2, GABARAP, GABARAPL2, GAPVD1, GATA3, GBF1, GCC1, GDAP1, GDI2, GEMIN2, GEMIN4, GEMIN5, GGA1, GGA2, GIPC1, GJA1, GLMN, GLP1R, GLUD1, GNA12, GNA13, GOLGA2, GOLGA4, GOLPH3L, GOPC, GOSR1, GOSR2, GPRASP1, GRB7, GREM1, GRIA1, GRIK2, GSK3A, GSK3B, GSN, GSTP1, GTPBP4, GZMB, HACE1, HADH, HAP1, HDAC1, HDAC3, HDAC4, HDAC5, HDAC6, HDAC7, HDAC9, HERC2, HERPUD1, HGS, HIF1A, HMGA1, HMGB1, HNF1A, HNRNPA1, HNRNPA2B1, HNRNPA3, HOMER3, HSP90AA1, HSP90AB1, HSP90B1, HSPA1L, HSPA4, HSPA5, HSPA8, HSPA9, HSPB1, HSPD1, HTRA2, HTT, HUWE1, HYOU1, IFIT1, IFNAR1, IFT20, IFT54, IFT57, IGBP1, IGF1R, IGF2BP1, IGF2BP3, IGFBP3, IL17RA, IL1B, IL1R1, IL2, ILK, ING1, INPP5F, INPP5K, INSIG1, INSR, IPO4, IPO5, IPO8, IQGAP1, IRF3, IRS1, IRS2, ISL1, ITGA4, ITGA5, ITGAV, ITPR1, JAK2, JAK3, JUN, JUP, KAT2A, KCNN3, KCNN4, KDELR1, KDR, KEAP1, KHDRBS1, KIF13B, KIF18A, KIF1A, KIF1B, KIF1C, KIF20B, KIF23, KIF3A, KIF3B, KIF5B, KIF5C, KIT, KLC1, KLC3, KLF4, KLHL12, KLHL20, KPNA1, KPNA2, KPNA3, KPNA4, KPNA6, KPNB1, KRT18, KRT20, LACRT, LAMP2, LAT, LCP1, LCP2, LGALS3, LGALS9, LIN7A, LIN7C, LITAF, LLGL1, LMAN2, LMNA, LMTK2, LRP1, LRP6, LRPPRC, LRRK2, LRSAM1, LYN, LZTS2, MACF1, MAGOH, MAGOHB, MALT1, MAP1B, MAP1S, MAP2K1, MAP2K2, MAP2K5, MAP4K4, MAPK1, MAPK14, MAPK3, MAPK7, MAPK8, MAPRE1, MAPT, MARK2, MAVS, MBTPS1, MCC, MCL1, MDFI, MDM2, MFN2, MICALL1, MICU1, MIEF1, MIEF2, MIPEP, MKKS, MOAP1, MSN, MTA2, MTCL1, MTOR, MUL1, MVB12A, MVP, MXI1, MYBBP1A, MYC, MYD88, MYH9, MYL12A, MYLK, MYLK2, MYO10, MYO1C, MYO1D, MYOC, NAPA, NAPG, NASP, NBAS, NBPF3, NCBP1, NCK1, NCKIPSD, NDEL1, NDFIP1, NDFIP2, NECAB3, NECAP1, NECAP2, NEDD4, NEFL, NEXN, NF1, NF2, NFE2L2, NFKBIA, NGFR, NHERF1, NHP2, NKD2, NLRC4, NLRP12, NLRP2, NLRP3, NMT2, NOC2L, NOD2, NOL3, NOP10, NOP58, NOS2, NOTCH1, NPLOC4, NPM1, NR0B2, NR1D1, NR2F2, NSF, NSRP1, NUMB, NUP107, NUP133, NUP155, NUP160, NUP205, NUP210, NUP43, NUP50, NUP58, NUP62, NUP93, NUP98, NXF1, OPA1, OPRM1, OPTN, OSBPL8, P3H1, PACS1, PACS2, PAFAH1B1, PAK1, PAK3, PARD3, PARD6B, PARK7, PARP1, PARP10, PAX6, PBLD, PCM1, PDCD10, PDCD5, PDCD6, PDCD6IP, PDE4D, PDGFB, PDGFRB, PDIA3, PDIA4, PDPK1, PER2, PFKFB2, PFKL, PFN2, PHB2, PHLDB2, PIK3C3, PIK3CG, PIK3R1, PIK3R2, PIK3R4, PIN1, PINK1, PKD1, PKIG, PKN1, PKN2, PKP2, PLCG1, PLD1, PLD2, PLEK, PLXNA1, PML, PMPCA, PNPT1, PODXL, PPARD, PPBP, PPIA, PPID, PPM1A, PPM1B, PPP1CC, PPP1R10, PPP1R12A, PPP1R13B, PPP3CA, PPP3R1, PPP6C, PPP6R1, PRDX1, PRICKLE1, PRKAA2, PRKAB2, PRKACA, PRKAG2, PRKCA, PRKCD, PRKCE, PRKCI, PRKCZ, PRKD1, PRKN, PRKX, PSEN1, PSMB7, PSMD10, PSMD8, PSMD9, PTAFR, PTEN, PTGS2, PTK2, PTK2B, PTP4A1, PTPN11, PTPN14, PTPN22, PTPN23, PTPRJ, PTPRM, PTPRR, PYCARD, QKI, RAB10, RAB11A, RAB11B, RAB11FIP1, RAB11FIP2, RAB11FIP5, RAB18, RAB29, RAB35, RAB39B, RAB3A, RAB3IP, RAB41, RAB5B, RAB5C, RAB7A, RABEP1, RABGEF1, RABIF, RAC1, RACK1, RAE1, RAF1, RAN, RANBP2, RANGAP1, RAP1A, RAP2B, RAPGEF2, RAPGEF3, RASSF9, RBCK1, RBFOX1, RBM4, RBM8A, RBPJ, RBPMS, RCC2, RERE, REST, RET, RFFL, RGCC, RGS14, RHOA, RHOT1, RHOT2, RHOU, RIMS1, RIPK3, RNF126, RNF20, RNF31, RNF41, RNPS1, ROCK1, ROR2, RPH3A, RPL10A, RPL11, RPL12, RPL13, RPL13A, RPL14, RPL15, RPL18, RPL19, RPL21, RPL22, RPL23, RPL23A, RPL24, RPL26, RPL27A, RPL28, RPL29, RPL3, RPL30, RPL31, RPL34, RPL35A, RPL36, RPL36A, RPL4, RPL41, RPL5, RPL6, RPL7A, RPL8, RPLP0, RPLP1, RPLP2, RPS10, RPS11, RPS12, RPS14, RPS15, RPS15A, RPS16, RPS19, RPS2, RPS20, RPS23, RPS24, RPS26, RPS27, RPS27A, RPS3, RPS3A, RPS4X, RPS6, RPS6KB1, RPS7, RPS8, RPS9, RPSA, RREB1, RUFY1, RUVBL1, RUVBL2, RYR2, SAR1A, SASH1, SCAMP3, SCFD1, SCN5A, SCP2, SCYL2, SEC13, SEC16A, SEC22B, SEC23B, SEC24C, SEC61A1, SEC61A2, SEC61B, SEH1L, SEL1L, SELENBP1, SELENOS, SEMA4G, SENP2, SERP1, SERPINB3, SET, SETD2, SFN, SGK1, SGK3, SH3GLB1, SHTN1, SINHCAF, SIRT1, SIRT3, SIRT4, SLC11A2, SLC25A10, SLC25A13, SLC25A4, SLC25A5, SLC9A1, SMAD2, SMAD3, SMAD4, SMAD7, SMG5, SMO, SMURF1, SMURF2, SNAI1, SNAI2, SNAP23, SNAP25, SNAPIN, SNCG, SNRPB, SNRPD1, SNRPD2, SNRPD3, SNRPE, SNRPF, SNUPN, SNX3, SNX33, SNX9, SOCS1, SOD1, SP100, SPCS2, SPHK1, SPIRE1, SPTA1, SPTAN1, SPTBN1, SRC, SREBF2, SRF, SRGAP3, SRI, SRP14, SRP72, SRPRB, SRRM1, SRSF1, SRSF10, SRSF2, SRSF3, SRSF6, SRSF7, SRSF9, STAM, STAP1, STAR, STARD13, STAT3, STAT5A, STEAP3, STK24, STOM, STOML2, STRADB, STRAP, STX16, STX18, STX1A, STX3, STX4, STXBP1, STXBP2, STXBP3, SUMO1, SVIP, SYK, SYNE2, SYT11, SYTL4, SYVN1, TAOK2, TARDBP, TBC1D1, TBC1D10C, TBC1D22A, TBC1D22B, TBC1D25, TBC1D2B, TBC1D3B, TBC1D4, TBC1D5, TBR1, TCF7L2, TCP1, TEK, TERT, TF, TFDP1, TFG, TFRC, TGFB1, TGFB2, TGFBR1, TGFBR2, TGS1, THEM4, THOC2, THOC5, TIAM1, TIMM50, TIRAP, TLR3, TMEM102, TNF, TNFRSF18, TNFRSF21, TNFRSF4, TNFRSF9, TNFSF14, TNKS, TNPO1, TNPO3, TOB1, TOM1, TOM1L1, TOM1L2, TOMM20, TOMM34, TOMM40, TOMM70, TOR1A, TP53, TP53BP2, TP63, TP73, TPR, TRAF2, TRAF3IP2, TRAF6, TRAK1, TRIM27, TRIM28, TRIM32, TRPV4, TSC1, TSC2, TSG101, TTC8, TUBA1A, TUBA1B, TUBA1C, TUBB, TWIST1, TXN, TXNIP, U2AF1, UBE2D3, UBE2G2, UBE2J1, UBE2J2, UBE2L3, UBE2Q1, UBR5, UCHL1, UCP3, UFD1, UPF1, UPF3A, UQCC2, USE1, USO1, USP17L2, UXT, VAMP2, VAMP3, VAPA, VAPB, VCL, VCP, VDAC1, VEGFA, VIPAS39, VPS26A, VPS28, VPS29, VPS33B, VPS35, VPS4A, VPS4B, WAS, WASHC1, WASHC2C, WASHC3, WASHC4, WASHC5, WASL, WBP11, WNT3A, WRN, WWC1, WWP2, WWTR1, XPO1, XPO6, YIF1A, YOD1, YWHAB, YWHAE, YWHAG, YWHAH, YWHAQ, YWHAZ, ZAP70, ZBTB17, ZC3H12A, ZFAND2B, ZFAND6, ZFYVE16, ZFYVE9, ZMAT3, ZNF703, ZW10

Column: 12864_2018_4804_MOESM13_ESM.xlsx-PDnetwork_proteins_in_processes-cell_cycle
Genes (300): ACVR1B, ADAM17, AJUBA, AKAP8, AKT1, ANAPC10, ANAPC11, ANAPC4, ANAPC5, ANXA1, APC, APEX1, APP, ARID3A, ARPP19, ATM, AURKA, BAX, BCL2, BECN1, BID, BLM, BTG2, BTRC, BUB1B, CALM1, CAMK2A, CAMK2D, CAMK2G, CARM1, CASP2, CCNA1, CCNA2, CCNB1, CCNB3, CCND1, CCNE1, CCNH, CCNY, CCP110, CDC20, CDC25A, CDC25B, CDC25C, CDC27, CDC34, CDC5L, CDCA8, CDK1, CDK10, CDK14, CDK2, CDK3, CDK4, CDK5RAP3, CDK6, CDK7, CDKN1A, CDKN1B, CDKN2A, CDT1, CENPE, CENPF, CEP131, CEP164, CEP57, CEP78, CHEK1, CHEK2, CIT, CKAP5, CLASP1, CLASP2, CNOT1, CNOT4, CNOT7, CPAP, CRADD, CSNK1D, CSNK1E, CSNK2A1, CSNK2A2, CTDSP2, CUL1, CUL2, CUL3, CUL4A, CUL4B, CUL5, DCTN1, DDB1, DDX3X, DNM2, DUSP1, DYNC1H1, DYNC1LI1, DYNLL1, E2F1, E2F4, EGFR, EIF4E, EIF4EBP1, ENSA, EP300, EPS8, ERCC3, EZH2, FANCI, FBXL15, FBXL7, FBXO31, FBXO5, FBXO7, FBXW11, FBXW7, FOXO4, FZR1, GADD45A, GEM, GFI1, GIGYF2, GSPT1, HAUS8, HSP90AA1, HSPA2, HUS1, ITGB1, JADE1, KANK2, KHDRBS1, KIF18A, KIF22, KIF2C, KLF11, KLHL22, KPNB1, LATS1, LATS2, MACROH2A1, MAD1L1, MAD2L1, MAD2L1BP, MAD2L2, MAPRE1, MCM10, MCM2, MCM3, MCM6, MCM7, MDM2, MDM4, MELK, MEN1, MNAT1, MOS, MRE11, MTA3, MUC1, NAE1, NBN, NEK10, NEK2, NEK6, NES, NINL, NPM1, ODF2, OPTN, ORC3, ORC6, OVOL1, PAFAH1B1, PAXIP1, PCID2, PCM1, PCNA, PHB2, PHLDA1, PIAS1, PIDD1, PIM2, PINX1, PKD1, PKMYT1, PLAGL1, PLK1, PLK2, PML, PPM1D, PPP1CB, PPP1R12A, PPP2R1A, PPP2R2A, PPP2R2D, PPP3CA, PPP6C, PRKACA, PRKAR2B, PRKDC, PRMT2, PRPF19, PSMA1, PSMA2, PSMA3, PSMA4, PSMA5, PSMA7, PSMB1, PSMB10, PSMB2, PSMB3, PSMB4, PSMB5, PSMB7, PSMB8, PSMB9, PSMC1, PSMC2, PSMC3, PSMC4, PSMC5, PSMC6, PSMD1, PSMD10, PSMD11, PSMD12, PSMD13, PSMD14, PSMD2, PSMD3, PSMD4, PSMD5, PSMD6, PSMD7, PSMD8, PSMD9, PSME1, PSME3, PSME4, PSMF1, PSMG2, PSRC1, PTEN, PTPN6, RAB11A, RB1, RBBP8, RBL2, RCC1, RCC2, RFWD3, RGCC, RHOU, RPA1, RPA2, RPL24, RPS27A, RPS6, RPS6KB1, SEH1L, SENP2, SFN, SIN3A, SIRT2, SIRT7, SKP1, SKP2, SMARCA4, TAOK3, TERT, TFDP1, TGFB1, TIPIN, TMOD3, TP53, TP63, TP73, TPD52L1, TPR, TPX2, TUBA1A, TUBA4A, TUBB, TUBB4A, TUBB4B, TUBG1, UBE2D1, UBE2E1, UBE2E2, UBE2L3, UBE2S, USP47, VPS4A, VPS4B, WEE1, XPC, YWHAE, YWHAG, ZNF655, ZW10

Column: 12864_2018_4804_MOESM13_ESM.xlsx-PDnetwork_proteins_in_processes-p_localization
Genes (278): ACTL6A, ACTN2, AFG3L2, AGER, AIP, AKT1, AKT2, ANK1, ANXA2, AP2M1, AP3D1, APOE, APPL1, AR, ARF6, ARIH2, ARL6, ATG13, ATG3, ATG4C, BAD, BAG4, BAG6, BAP1, BAX, BBS1, BBS2, BCL2, BCL2L1, BCL2L11, BID, BNIP3L, BRAF, C2CD5, CASP8, CAV1, CDH1, CDK5, CDK5R1, CHM, CIB1, CLASP2, CLIP3, CLTC, CNST, CSK, CSNK2A2, DAB2, DENND4C, DLG1, DLG2, DLG3, DLG4, DMTN, DNAJA1, DNAJA3, DNAJC19, DNM1L, DVL1, DYNLL1, E2F1, EGFR, EPB41L3, EPHA2, ERBB2, EZR, F11R, FBXO7, FBXW7, FCHO2, FIS1, FLNA, FLOT1, FLOT2, FYB1, GDAP1, GET3, GOLGA4, GOPC, GRIK2, GSK3A, GSN, GZMB, HGS, HK1, HSP90AA1, HSPA1L, HSPA4, HSPH1, HTRA2, HUWE1, IFT20, IKBKB, INPP5K, ITGA4, ITGB1, ITGB2, ITGB7, JUP, KALRN, KAT2A, KCNN3, KIF5B, KRT18, LIN7A, LIN7C, LRP6, LRRK2, MACF1, MAPK8, MARCHF5, MFN2, MICALL1, MIEF1, MIEF2, MIPEP, MOAP1, MTCL1, MUSK, MYL12A, MYO1C, NBPF3, NHERF1, NKD2, NSF, NUMB, NUP155, OPTN, PACS1, PACS2, PACSIN1, PARD3, PDCD5, PDPK1, PICK1, PIK3R1, PINK1, PKP2, PKP3, PMPCA, PPFIA1, PPP1R13B, PPP1R9B, PPP2R5A, PPP3R1, PRKCI, PRKCZ, PRKN, PSMB7, PSMD8, RAB10, RAB11A, RAB11B, RAB29, RAB3IP, RABGEF1, RAC1, RACK1, RAPGEF2, RAPGEF6, RHOU, RNF31, ROCK1, RPL10A, RPL11, RPL12, RPL13, RPL13A, RPL14, RPL15, RPL18, RPL19, RPL21, RPL22, RPL23, RPL23A, RPL24, RPL26, RPL27A, RPL28, RPL29, RPL3, RPL30, RPL31, RPL34, RPL35A, RPL36, RPL36A, RPL4, RPL41, RPL5, RPL6, RPL7A, RPL8, RPLP0, RPLP1, RPLP2, RPS10, RPS11, RPS12, RPS14, RPS15, RPS15A, RPS16, RPS19, RPS2, RPS20, RPS23, RPS24, RPS26, RPS27, RPS27A, RPS3, RPS3A, RPS4X, RPS6, RPS7, RPS8, RPS9, RPSA, RUVBL1, S100A10, SEC61A1, SFN, SH3GLB1, SHANK3, SIRT4, SKAP1, SMURF1, SORBS1, SPTBN1, SREBF2, SRP14, SRP72, SRPRB, STOM, STX3, STX4, STXBP1, TAOK2, TFDP1, TGFB1, TIAM1, TIMM50, TNF, TNFRSF1A, TNIK, TOMM20, TOMM34, TOMM40, TOMM70, TP53, TP53BP2, TP63, TP73, TSPAN14, TTC8, U2AF1, UBE2D3, UBE2J2, UBE2L3, UBL4A, USP17L2, VAMP2, VAMP3, VPS4A, WBP11, WNT3A, YWHAB, YWHAE, YWHAG, YWHAH, YWHAQ, YWHAZ, ZBTB17, ZFAND2B, ZFYVE27, ZMYND8
